Source: Rummagene, which extracts columns of genes from supplementary tables. Genes are given as human symbols even where the study used another organism, and not in the table's order.

Genes (12): PRPF3, PRPF31, PRPF4, PRPF8, SF3B1, SF3B4, SMN1, SNRNP200, SNRPB, SNRPE, USB1, ZRSR2
Column: krnb-15-01-1373238.nxml--Gene
Caption: cerebrocostomandibular syndrome (CCMS) and hypotrichosis simplex (HS) have been described to date (Fig. 1, **Table 1**)  Summary of diseases associated with defects in core spliceosome componentsSMN1FUS/TLSSNRPBSNRPEUSB1PRPF31PRPF8BRR2PRPF4PRPF3SNU114TXNL4A/DIB1SF3B4SF3B1ZRSR2RNU4ATACRNU12RNU2

Paper: PMC5786027
